Gene lists read by software from the paper's tables and supplementary files (Rummagene). Names were converted to human gene symbols, whatever the organism studied; row order is not kept.

Genes (7): EZH2 KMT2A DNMT3A DOT1L TP53 ASXL1 TET2
Column: v1.xml-TABLE_2-Epigenetic_regulator_pathway

Paper: PMC13774775
